Source: Rummagene, which extracts columns of genes from supplementary tables. Genes are given as human symbols even where the study used another organism, and not in the table's order.

Genes (40): SRRM2 TET2 BRAF FGFR2 SYNE1 AKT1 EPHA7 STAG2 SMARCB1 EPPK1 DLG1 MYO5A SETD1B PIK3C2B MAGI2 GNAI1 LRP1B PTPRC BCL9 KALRN POLD1 ZNF703 JMJD1C FAT4 KAT6B CIC CCAR1 BRD4 BCL6 SVEP1 LAMA2 CEP89 MYCBP2 MUC16 ERBB3 IL21R GOLGA5 ACSL6 ANK1 LTBP1
Column: 12967_2024_5512_MOESM1_ESM.pdf-0-Unnamed_0

Genes (40): RAB11FIP5 SETD1B MYH9 TLX3 FGFR2 PIM1 CACNA1D KAT6B TFE3 SVEP1 PLXNB2 EPHA1 MAGI2 TSHR POLE LRP1B LAMA2 BRAF CEP89 PRPF8 AKT1 DLG1 MYH10 MAP4 FAT4 IL21R MUC16 ERBB3 CLASP2 DNMT1 ERBB2 EP300 PTPRF SRGAP3 SMCHD1 PIP5K1A MYO5A SPEG NSD1 LARP4B
Column: 12967_2024_5512_MOESM1_ESM.pdf-0-SPDO1P

Genes (40): ERBB3 GOLGA5 DLG1 ZNF703 IL21R LRRK2 EXT2 KALRN SETD1B SVEP1 CEP89 MGAM DMD SYNE1 ARID1A FAT4 MUC16 SMARCB1 MYO5A MYCBP2 CRTC1 EPHA7 PRPF8 ARHGEF2 FAT3 TTK DCTN1 SRRM2 BLTP3B EFTUD2 LAMA2 MN1 BRD4 TAOK2 MAGI2 LRP1B SPEG AKT1 FGFR2 KAT6B
Column: 12967_2024_5512_MOESM1_ESM.pdf-0-SPDO1LM

Genes (23): CACNA1D PRPF8 CTCF FLNA FAT3 PAX3 ZNF132 KRAS FAT1 LRRK2 DNMT3A EPHA1 ZNF292 SETBP1 CASP9 CLASP2 TOP3A PREX2 TCF4 PTPRT MGAM SPEG ARHGAP35
Column: 12967_2024_5512_MOESM1_ESM.pdf-1-MDN1

Genes (21): PTPRT CHD8 PIK3CA ZNF132 IRS2 CASP8 FAT1 PREX2 PAX3 NFATC4 COL18A1 SMC1A PIK3C2B HCFC1 SYNE1 JAK3 NOTCH2 WASF3 KRAS CIC CTCF
Column: 12967_2024_5512_MOESM1_ESM.pdf-1-LRRK2

Genes (11): FAT4 KMT2B PTPRT CACNA1D SPEG CDKN1B MUC16 ZNF132 TSC2 FLNA CIC
Column: 12967_2024_5512_MOESM1_ESM.pdf-1-NAV1

Genes (22): TOP3A PTPRT CSMD3 HCFC1 EPPK1 PAX3 KMT2B TCF4 FLNA CTCF CASP9 KDR POLD1 CACNA1D PREX2 FAT1 CIC ZNF132 KRAS CDKN1B BLTP1 SETBP1
Column: 12967_2024_5512_MOESM1_ESM.pdf-1-EPHA1

Paper: PMC11318189
